Paper: PMC8037934
Source: Rummagene, which extracts columns of genes from supplementary tables. Genes are given as human symbols even where the study used another organism, and not in the table's order.

Column: ijms-22-03495.nxml--Target_Antigen
Genes (6): MSLN CD24 CD274 CXCR1 FSHR ANXA2
